Paper: PMC9717682
Gene lists read by software from the paper's tables and supplementary files (Rummagene). Names were converted to human gene symbols, whatever the organism studied; row order is not kept.

Column: Table7.XLSX-bile_acid-target-gene
Caption: Click here for additional data file
Genes (146): AKR1C3, AGTR1, LAP3, CA2, WEE1, GPBAR1, REN, TLR9, HSD17B3, POLB, ADK, EPHX2, STS, CDC25B, AVPR2, EDNRB, CNR2, CACNA2D1, GBA2, CTSA, GABRB2, THRA, DNPEP, GABRA2, CES2, KDM5C, HAO1, NAAA, AMPD2, PTGER4, SHH, GCGR, CYP19A1, CDC45, CCKBR, SLC6A12, ACE, ROCK2, PGC, UBA2, PLG, G6PD, GABRG2, GNPAT, NR1I3, PLA2G5, AR, PTGES, SHBG, ALDH2, VDR, ITGA2B, PTGER2, OPRM1, PTGDR, ECE1, THRB, PLA2G2C, AKT2, SRD5A2, CDC25A, PTGDR2, RARA, MME, LTB4R, KDM2A, RARB, CHRNA7, HSD11B2, SLC1A2, PPARA, UGCG, PIK3CA, PTGER3, HCAR2, CA1, HSD11B1, FABP2, ACE2, MMP1, MTOR, FABP5, SIRT2, PPARD, OXTR, BACE1, GABBR1, ESR1, MMP2, ITGB1, MDM2, CCR2, NR3C1, RNPEP, FABP3, OPRD1, AKT1, TTL, PLA2G4A, NR1H3, ESR2, FABP4, ITGA4, GBA1, ITGAV, HLA-A, FNTA, GSTK1, ITGB3, PDE5A, FAP, TYRO3, MMP3, FPR2, PTPRC, HMGCR, FNTB, OPRK1, CHEK1, EDNRA, TNF, AMPD3, PHF8, FDFT1, GRM5, AKR1B10, ATP12A, UGT2B7, NR1H4, FFAR1, ALOX5AP, PLA2G2A, PTPN1, PRKCA, SERPINA6, NPC1L1, PTGFR, SLC10A2, SLC22A6, SAE1, TBXA2R, CNR1, RARG, PLA2G10, TYMS, AKR1C4

Column: Table6.XLSX-targets-tar
Caption: Click here for additional data file
Genes (563): ERN1, HDAC7, CDK4, BAZ2A, RXRA, CHRNA4, AVPR2, NCOA1, XPNPEP1, PRKCH, ITGB5, PBK, CHRNA2, ROCK1, ARHGDIA, PTGS2, ADCY5, JUN, ACP1, CTSB, ATP4B, HDAC6, ANPEP, SSTR3, HDAC8, CTSD, ADAM17, APP, CA2, PABPC1, PRMT3, HDAC5, DGAT1, ERAP1, EPHB4, HTR1F, PIK3CA, ATP12A, ERAP2, ABCB1, RORA, PIK3CD, CALM1, PLG, ESRRB, MME, HSD11B1, CCNB2, ALPL, SERPINA6, SLC6A1, LRRK2, CXCR3, SLC6A9, GHSR, ROCK2, CA5B, MMP9, HSPA8, ADORA1, QPCT, MAOA, CYP2D6, ADRA1D, FAP, ITGB3, HTR1E, TOP2A, CHRNB2, DNMT3B, F7, CYP11B2, UGCG, PLA2G5, CHRNA3, SIRT3, KCNH2, HSP90AA1, HDAC1, NAAA, PLA2G2C, MTTP, IMPDH1, MMP12, POLB, CNR1, PYGL, SLC6A4, CYP27B1, UTS2R, SPHK1, GRIK2, ATP4A, GUSB, MMEL1, PIM1, HTR1B, VDR, CHRNA5, SCD, DHFR, AKT2, KCNA5, PIK3CB, PHF8, PLAA, BACE1, LDHA, ADH1A, GSK3B, TKT, AKT1, PIM2, NOX4, TLR4, CXCR2, CA14, BCL2, TACR1, CTSS, PTPRS, CASP3, PIM3, GRM2, ITGB7, ALK, NPY5R, CHRM2, RAF1, GRIK3, SIRT1, ADH1C, HPGDS, CYP19A1, MIF, ADORA2A, MMP10, ADRA1A, HTR3B, HSP90B1, IL2, CCR3, MMP2, CHRNB3, GRIN2B, CTSC, EP300, SMO, SOAT1, PI4KB, TRPV3, FNTA, CA1, PNMT, CACNA1G, PIK3CG, NPPA, CBR1, PGC, CHRNA1, HSD17B7, LSS, GALR2, MTNR1A, KDR, SREBF2, TYR, HTR1D, GPER1, LIPE, TYK2, TBK1, CA7, TTR, KDM5C, MCHR1, AKR1B1, HDAC4, F2, PRKX, CHEK1, PON1, MCL1, CNR2, KDM4A, DPP7, CDC42, DPP9, BRAF, GRK6, MPI, HIF1A, NR1D1, CYP3A4, EPHB3, CCND3, CYP2C19, SCARB1, CHRNA6, ERCC5, PPIA, CYP2C9, F10, MMP1, FDFT1, STK3, GPR142, ADORA3, GRIN2A, XPNPEP2, SRD5A2, HDAC11, MKNK1, TNF, CASP7, SCN5A, RORC, CYP17A1, MGAM, SLC47A1, KDM4D, KCNMA1, BCHE, ACE2, HSPA1A, BAD, KDM2A, DRD4, IDH1, EHMT2, PTK2B, CA4, FUCA1, AR, PKN2, MAPK14, PRKCB, CA13, PTGER2, CACNA1H, OPRM1, NQO1, PREP, PTPN1, DNPEP, L3MBTL1, HSD17B2, CCR5, CDK5R1, HSD17B1, CASR, CXCR4, PRSS1, HDAC3, TUBB1, CA9, PARP2, LIMK1, RPS6KA1, HSP90AB1, DAO, ACE, XDH, GALK1, PRKCA, LAP3, BIRC2, MAPKAPK2, GRIK1, RPS6KB1, NCOA2, STS, HTR7, HDAC10, MT-ND6, HTR2C, GABRA4, NQO2, KDM5A, ATAD2, PDE10A, CHRNB1, PLA2G10, HRH4, CPB2, NR1H4, F3, SLC6A3, CSNK1G1, ALOX5, CCND2, IKBKE, BTK, NEK1, PRKACA, GPR84, PTPN2, HCAR2, HMGCR, PRKCE, MTNR1B, KIF11, ADAMTS4, PTPRF, GRM6, DNM1, ENPEP, MYLK, CCNB3, SYK, CHRNA7, NCOR2, ABCG2, FURIN, UBA1, OPRL1, ADRA1B, DOT1L, JAK2, GABRB2, CDK6, CCNB1, FFAR1, CHRND, RELA, GRIN1, PRNP, CCND1, CXCR1, TERT, HTR2A, TTK, UGT1A1, CA5A, TBXAS1, PPARD, METAP1, RPS6KA2, CHEK2, IGF1R, SRD5A1, EZR, CA6, MTOR, SPHK2, FEN1, PRKCD, SIGMAR1, GRK2, ADRB1, PDE11A, ECE1, ERBB2, LTA4H, KLKB1, PDK1, SRC, MAP3K9, PIK3R1, CCR4, EPHA2, ADRA2B, HRH1, PKIA, PRKD1, COMT, ALDH2, FGFR1, AKR1B10, ATP5F1B, PTGDR2, GRIA2, BIRC5, DRD5, GRM5, DRD1, CTSK, MDM4, EGFR, PLA2G1B, GNPAT, HSD11B2, KDM7A, OPRK1, ITGAV, ADRA2A, SLC18A3, GRM8, MDM2, ACHE, HTR3A, NOS2, NR3C1, TYMS, HTR4, AURKA, ALPG, ALOX15B, DRD3, ADORA2B, PRKCQ, HTR6, IDE, GABRA1, SLC5A2, TSPO, KIT, WEE1, TNKS, GBA1, GABBR1, CYP51A1, PRKCG, NR1I3, BRD4, DUT, CYP24A1, MMP8, EPHX2, PDE7A, CES2, SLC22A2, CHRNG, XIAP, EPHX1, TUBB3, KAT2B, RET, ALOX15, CD81, GRM4, CTSL, ALOX12, PTGS1, G6PD, CHRNB4, F2RL3, KDM1A, MELK, CDK5, CCNA2, LCK, TNFRSF1A, PTGER3, DPEP1, CDK2, GRM3, FABP4, RPS6KA3, DYRK1B, ESRRA, FABP5, MAOB, FASN, PGGT1B, MMP3, JAK1, FAAH, HTR5A, PDF, P2RX7, MAP2K1, TOP1, PTGDR, FNTB, NPC1L1, KDM4C, SHBG, AGTR1, GABRA6, PTPN11, VEGFA, DBF4, PLA2G4A, CDC25B, ITGA2B, JAK3, ESR2, FKBP1A, RNPEP, PTAFR, DPP4, DRD2, TNKS2, PTPN6, CDC25C, LNPEP, GCGR, METAP2, HTR1A, CA12, REN, HCK, CA3, HDAC2, CLK1, ADRB3, GBA2, MC4R, CHRM5, NR1H3, FABP3, CDK1, GRIA1, KISS1R, PFKFB3, ESR1, GLB1, PRKDC, CDC7, CYP1B1, HTR2B, SQLE, XPO1, PGR, UGT2B7, BAZ2B, TK1, NOS3, PDE4D, ADRB2, ADAMTS5, HSD17B3, BMP1, MALT1, HRH3, PNP, PLAU, PAOX, FABP1, PTGER4, PTGES, PLAT, DPP8, EGLN1, TDP1, GABRG2, SOAT2, SIRT2, CHRM4, IKBKB, SLC6A2, ABL1, L3MBTL3, TRHR, PARP1, CHRM1, PGF, GABRG3, CHRM3, ITGB1, KCNJ1, IGFBP3, ITGA4, THRB, TRPM8, MAP3K8, OPRD1, PDE5A, IMPDH2, HRH2, MAPK1, CYP11B1

Column: fphar-13-1015008.nxml--Target
Caption: obtained by virtual screening had high binding affinities. The detailed results are shown in **Table 2**  The docking scores between key targets of bile acids and STRER compounds (kcal/mol)EPHX2OxymatrineACEAKT1SophoranolARSophoradiolFormononetinCES2ESR1G6PDHMGCRMDM2NR1H3NR1H4NR1I3TNFVDR
Genes (14): NR1I3, CES2, MDM2, TNF, ACE, ESR1, VDR, EPHX2, G6PD, NR1H4, NR1H3, AKT1, HMGCR, AR

Column: Table8.XLSX-liver_toxicity-Gene_Symbol
Caption: Click here for additional data file
Genes (469): CPT2, RLBP1, GLS2, FLT1, APP, PTPRC, VEGFA, CYP2A6, CD36, HSD17B4, ASL, B2M, PEMT, PNPLA3, PDCD1, ALPL, CCR6, BRCA2, HLA-A, VMA22, SLC30A10, HADHA, WRAP53, PCSK9, PRF1, ADK, CYP7B1, HNF4A, MARS1, HGF, XIAP, TERT, TJP2, CDH17, FBN1, TTR, SKIC2, INSR, RPGRIP1L, CYP2B6, ERBB2, SIRT1, IL2, PHKA2, CSF3, IL2RA, BRAF, EDNRA, NFE2L2, SCD, HSPA4, CSTB, IL18, KRT18, SEPSECS, SCYL1, GNAS, ATP8B1, JAG1, ERCC1, DNMT1, SERPINA1, NGLY1, BCKDHB, APOE, HRAS, PPARA, IFNA1, TINF2, BRCA1, SERPINC1, DPYD, HLA-DQB1, TSC2, OCLN, BCS1L, MPO, IFNA2, CYP2E1, ABCG2, GPT, HMGCR, PEX10, TPMT, LCAT, FN1, TSHR, PEX1, FOXM1, WT1, GANAB, TNF, EPCAM, ALAS2, CFTR, MDM2, AFP, DGUOK, APOC3, CDH1, EPHX2, IKZF1, TCF4, PEX11B, UROD, PEX6, SLCO1B1, UCP2, MTTP, CBS, PKHD1, G6PD, AMACR, INS, CD46, CXCL12, SLC11A2, ABCC3, SLC25A20, CPT1A, HSD17B13, TLR2, MGMT, MTOR, TFRC, SERPINE1, HP, SLC2A2, THBD, NFKB1, NOS3, UGT1A3, PEX19, GALE, HADHB, EGF, MT-ND1, UQCRB, FARSB, AKR1D1, ALB, LIPA, DNAJB11, BLVRA, UGT1A4, IL1B, UGT1A1, ATM, CXCL8, FECH, AKT1, MSH2, NDUFS1, F2, HLA-DRB1, MLH1, KIT, SLC22A5, IFT140, AKR1A1, SLCO1A2, SLC17A5, SMAD4, ABCB11, NBN, ICAM1, JUN, FANCI, NQO1, F5, GAPDH, G6PC1, EPHX1, FOXP3, MMP9, DLD, LEPR, GCK, RETN, RINT1, TGFB1, SMPD1, HNF1A, PARP1, BMP2, MMP2, CYP2C19, HIF1A, UGT1A10, GSTT1, PFKFB1, TWNK, HBB, GOLM1, MAPK8, LIPC, PEX12, GALT, AHR, CALCA, UGT1A9, ACOX1, TALDO1, CC2D2A, CES1, GGT1, GPD1, CDKN1A, ASS1, ALDH2, CYP1A2, ADH1B, LMNA, FASLG, ACTB, TGFA, CDKN1B, TFR2, SLC2A1, ABCA1, KRT7, KRT19, POLG2, IFT172, RAF1, BCHE, SPIB, DZIP1L, TSC1, MTHFR, CYP7A1, UGT1A6, CEP290, PEX3, NPC2, CD81, CD34, PCK2, MAPK1, TIMP1, HSD3B7, CASP8, SQSTM1, ACVRL1, NR1H2, LARS1, APOA1, GBE1, NR1I3, IFNL3, IGF1, KRT8, GSTM1, ETFDH, PEX16, TNFRSF1A, APOB, CAT, FABP1, CYP2D6, PKLR, ABCC1, MYC, CAV1, YARS1, MLXIPL, VKORC1, PTGS2, RNF220, ABCB1, JAK2, FOS, BCL2, UGT1A8, ABCD3, HADH, RYR1, PEX13, NR1H4, APC, VMA12, ITPA, SDHB, MBL2, NRAS, PEX2, NPM1, SLC40A1, CPS1, GAREM2, DHFR, HLA-B, THPO, FADD, DLC1, CYCS, STXBP2, GSTP1, POU2AF1, VIM, WDR19, BAAT, CCND1, DPYS, CDKN3, FTH1, ABCB4, CCL5, NR1I2, FAS, ENG, TMEM67, LEP, CDKN2A, CD40LG, MET, ALG1, NOS2, PIK3CA, CEBPB, PTPN11, CASP9, NR5A2, PRKN, SLC37A4, MMEL1, ABCB7, SST, TNFSF10, CCL2, CYP3A4, GBA1, HMOX1, SBDS, ESR1, ALDOB, SNCA, TF, PTEN, RBP4, MAT1A, AGL, BMP6, ADAMTS13, TAT, NAT2, FGF21, IL12RB1, KDR, FLT3, ADH1C, NUDT15, NBAS, ADA, PEX14, SLC25A13, MKS1, CFH, ADIPOQ, AR, ARG1, CRP, CES2, TYMP, JAK1, HJV, PFKL, STAT3, IL6, FAH, TNFSF15, CTLA4, PPARG, TFAM, PPIG, GUSB, UGT1A5, SERPINA3, MT-CO1, CYP3A5, MAP2K1, LRP5, CYP2C9, GDF2, DPP4, ALG9, IGF2R, ACOX2, GNMT, IL12A, ACADM, PYGL, STK11, VDR, UGT1A7, CACNA1S, MST1, GFER, IFNG, SOD2, TP53, CTNNB1, STEAP3, LBR, GPC3, TAB2, IL4, SOD1, PRKCSH, TLR4, HNF1B, OTC, FGF2, CYP1A1, OFD1, TYMS, IRF5, PEX5, AXIN1, ABCC2, SLC25A15, KRAS, PMM2, FASN, CFI, CEACAM5, ALAD, EPO, CP, SLC10A1, SLPI, TGFBR2, BAX, ACADVL, HAMP, NPC1, AGT, ATP7B, ABCG8, STAT1, MPV17, GAA, SLCO1B3, CALR, EGFR, HPD, FBP1, IGF2, ABCG5, PPARGC1A, CASP3, NOTCH1, PC, IL18BP, F3, PEX26, GLUL, UGT2B7, ALPP, HFE, TNPO3, PON1, SREBF1, IL10, POLG, ACE, AHSG, LPL, NR1H3
